Paper: PMC5727190
Gene lists read by software from the paper's tables and supplementary files (Rummagene). Names were converted to human gene symbols, whatever the organism studied; row order is not kept.

Column: 41598_2017_17475_MOESM8_ESM.xlsx-Sheet1-Mapped_ID
Caption: Dataset 7
Genes (504): ABCA1, ABCA10, ABCA2, ABCA3, ABCA5, ABCA6, ABCA7, ABCA8, ABCA9, ABCB1, ABCB10, ABCB6, ABCB7, ABCB8, ABCB9, ABCC1, ABCC10, ABCC2, ABCC3, ABCC5, ABCC6, ABCC9, ABCD1, ABCD3, ABCD4, ABCE1, ABCF1, ABCF2, ABCF3, ABCG1, ABCG2, AP3D1, APOL1, APOL2, APOL3, APOL4, APOL6, APOLD1, AQP1, AQP11, AQP3, ARL6IP5, ASIC3, ATP10A, ATP10B, ATP10D, ATP11A, ATP11B, ATP11C, ATP13A1, ATP13A2, ATP13A3, ATP1A1, ATP1B1, ATP1B3, ATP2A1, ATP2A2, ATP2B1, ATP2B4, ATP2C1, ATP2C2, ATP5F1A, ATP5F1B, ATP5F1E, ATP5MC1, ATP5MC2, ATP5MC3, ATP5MF, ATP6AP1, ATP6V0A1, ATP6V0A2, ATP6V0B, ATP6V0C, ATP6V0D1, ATP6V0E1, ATP6V0E2, ATP6V1A, ATP6V1B1, ATP6V1B2, ATP6V1C1, ATP6V1C2, ATP6V1G1, ATP6V1H, ATP7A, ATP7B, ATP8A1, ATP8B1, ATP8B2, ATP8B3, ATP9A, ATP9B, BCAP29, BCAP31, BEST1, BMP1, CACNA1A, CACNA1H, CACNB1, CACNB3, CAPRIN1, CAPRIN2, CATSPER2, CCS, CGREF1, CHRNA10, CHRNA7, CHRNB1, CLCN2, CLCN3, CLCN4, CLCN5, CLCN6, CLCN7, CLNS1A, CNTNAP1, CNTNAP3, CNTNAP3B, COL12A1, COL6A3, COX18, COX7A2L, CSE1L, CTNS, CUBN, CUTA, CUTC, DCBLD2, DENND5A, DENND5B, EDIL3, F8, FLVCR1, FLVCR2, FRAS1, FREM1, FXYD1, FXYD5, GABRB3, GABRE, GABRP, GET3, GGA1, GGA2, GGA3, GID8, GRID1, GRIK2, GRIN2C, HCN3, HEPH, HGS, IPO11, IPO13, IPO4, IPO5, IPO7, IPO8, IPO9, ITPR1, ITPR2, ITPR3, KCNAB1, KCNAB2, KCNAB3, KCNMB3, KCNMB4, KCTD3, KPNB1, LAPTM4A, LAPTM4B, LAPTM5, LENG8, LRPPRC, MATN2, MATN3, MCFD2, MCM3AP, MCOLN1, MFGE8, MPZ, MPZL1, MPZL2, MPZL3, MRS2, MTCH1, MTCH2, NALCN, NECAP1, NECAP2, NRP1, NRP2, NRXN3, NUP107, NUP160, NUP50, NUP54, NUP62, NUP88, NUP93, NUP98, OXA1L, P2RX4, P2RX7, PAM16, PCOLCE, PGAP1, PITPNA, PITPNB, PITPNC1, PITPNM1, PITPNM2, PKD1, PKD1L1, PKD2, PRAF2, RANBP10, RANBP6, RANBP9, REEP2, REEP3, REEP4, REEP5, REEP6, RPS6KC1, RPS6KL1, RYR3, SCFD1, SCFD2, SCN1B, SCN3B, SCN5A, SCN9A, SCNN1D, SEC14L1, SEC14L2, SEC61A1, SEC61A2, SFXN1, SFXN2, SFXN3, SFXN4, SFXN5, SHKBP1, SHROOM1, SHROOM2, SHROOM3, SHROOM4, SLC10A3, SLC10A7, SLC11A1, SLC11A2, SLC12A2, SLC12A4, SLC12A6, SLC12A7, SLC12A8, SLC12A9, SLC13A4, SLC15A3, SLC15A4, SLC16A1, SLC16A2, SLC16A3, SLC16A4, SLC16A5, SLC17A5, SLC17A9, SLC18B1, SLC19A1, SLC19A2, SLC1A1, SLC1A4, SLC1A5, SLC20A1, SLC20A2, SLC22A17, SLC22A23, SLC22A4, SLC22A5, SLC23A2, SLC24A1, SLC24A3, SLC25A1, SLC25A10, SLC25A11, SLC25A12, SLC25A13, SLC25A15, SLC25A16, SLC25A17, SLC25A19, SLC25A22, SLC25A23, SLC25A24, SLC25A25, SLC25A26, SLC25A27, SLC25A28, SLC25A29, SLC25A3, SLC25A30, SLC25A33, SLC25A34, SLC25A36, SLC25A37, SLC25A38, SLC25A39, SLC25A4, SLC25A40, SLC25A42, SLC25A43, SLC25A44, SLC25A45, SLC25A46, SLC25A5, SLC25A51, SLC25A53, SLC25A6, SLC26A1, SLC26A11, SLC26A2, SLC26A4, SLC26A6, SLC27A1, SLC27A3, SLC27A4, SLC27A5, SLC29A1, SLC29A4, SLC2A1, SLC2A10, SLC2A11, SLC2A13, SLC2A3, SLC2A6, SLC2A8, SLC2A9, SLC30A1, SLC30A4, SLC30A5, SLC30A6, SLC30A7, SLC30A9, SLC31A1, SLC33A1, SLC35A1, SLC35A2, SLC35A3, SLC35A4, SLC35A5, SLC35B1, SLC35B2, SLC35B3, SLC35B4, SLC35C1, SLC35D1, SLC35D2, SLC35D4, SLC35E1, SLC35E2B, SLC35E3, SLC35E4, SLC35F5, SLC35F6, SLC35G1, SLC35G2, SLC35H1, SLC36A1, SLC36A4, SLC37A1, SLC37A2, SLC37A3, SLC37A4, SLC38A1, SLC38A10, SLC38A2, SLC38A5, SLC38A6, SLC38A7, SLC38A9, SLC39A1, SLC39A10, SLC39A11, SLC39A13, SLC39A14, SLC39A3, SLC39A4, SLC39A6, SLC39A7, SLC39A8, SLC39A9, SLC3A2, SLC40A1, SLC41A1, SLC41A2, SLC41A3, SLC43A2, SLC43A3, SLC44A1, SLC44A2, SLC45A1, SLC45A4, SLC46A1, SLC46A3, SLC47A1, SLC48A1, SLC49A4, SLC4A2, SLC4A3, SLC4A5, SLC4A7, SLC4A8, SLC50A1, SLC51A, SLC52A2, SLC52A3, SLC5A3, SLC5A4, SLC5A6, SLC6A12, SLC6A16, SLC6A6, SLC6A8, SLC7A1, SLC7A11, SLC7A14, SLC7A2, SLC7A5, SLC7A6, SLC7A7, SLC8A1, SLC8B1, SLC9A1, SLC9A5, SLC9A6, SLC9A7, SLC9A8, SLC9A9, SLC9B2, SLC9D1, SLCO2A1, SLCO2B1, SLCO3A1, SLCO4A1, SNX15, SORCS2, SORT1, SPNS1, SPNS2, SPRYD3, STAM, STAM2, STX18, STXBP1, STXBP2, STXBP3, SYS1, TCIRG1, TCN2, TIMM10, TIMM17A, TIMM22, TIMM23B, TIMM44, TIMM9, TLL1, TM9SF1, TM9SF2, TM9SF3, TM9SF4, TMEM184B, TMEM184C, TNPO1, TNPO2, TNPO3, TOM1, TOM1L2, TOMM20, TPCN1, TPCN2, TRPC1, TRPM2, TRPM4, TRPM7, TRPV1, TRPV2, TRPV3, TRPV4, TSPO, TTYH2, TTYH3, TYW1, UCP2, UCP3, VDAC1, VDAC2, VDAC3, VPS33A, VPS33B, VPS45, VWA1, WDFY1, WDFY2, ZACN

Column: 41598_2017_17475_MOESM7_ESM.xlsx-gProfiler-p-value
Caption: Dataset 6
Genes (228): ABCB4, ABO, ABTB2, ACSS3, ADAMTS8, ADAMTSL2, ADCY1, ADCY5, ADGRL3, ALDH1A1, ALDH5A1, AMPH, APLNR, AQP7, ARAP2, ARHGAP20, ARHGEF16, ARHGEF4, AS3MT, ASB14, B4GALNT3, BIRC7, BIVM-ERCC5, BMP8B, C12orf56, C2, C5AR2, CACNA1D, CACNB4, CCDC141, CCDC180, CCDC184, CCSER1, CDH19, CELSR2, CGN, CHAD, CHRNE, CLEC7A, CNTN1, CNTN3, COL10A1, CPEB1, CPS1, CXCR6, CYP2J2, CYP46A1, CYP7B1, DHH, DNAH7, DOK6, DSC2, EFCAB6, EGR3, EPHB3, ERBB3, FAM47E, FAM81A, FCGR3A, FGFBP2, FGFBP3, FGR, FLRT1, FNDC1, FOXD3, GALNT17, GAREM1, GFRA1, GJC3, GLB1L2, GNAZ, GPR132, GPR17, GRIA3, GRM2, H4C3, HIF3A, HLA-DOA, HLA-DQB1, HR, IKZF2, IL10RA, INHBB, ISLR, ITGB7, ITIH3, ITIH5, JAKMIP2, KANK4, KANTR, KCNE3, KCNJ11, KCNK7, KCNQ3, KLHDC8A, KRT14, KRT16, L1TD1, LDHD, LGI1, LGI2, LOC127814297, LRFN5, LRG1, LRRC19, LRRC46, LRRIQ1, MAPT, MASP1, MCOLN3, MED12L, MEGF10, MFAP4, MLIP, MT1M, MXRA5, MYCN, MYH14, MYO7A, MYOT, NANOS1, NBPF20, NCALD, NDP, NDRG2, NEO1, NHS, NKAIN4, NKX6-2, NLGN4X, NME9, NMNAT3, NPIPA2, NPTX2, NRG2, NTRK2, OTUD7A, P2RY1, PABPC4L, PBX4, PCDHGC4, PCDHGC5, PDE1B, PDE3B, PDE9A, PDIA2, PDZD4, PIP5K1B, PITPNM3, PLCB2, PLCH2, PLXNC1, PMP2, POU3F2, PRDM16, PRKAA2, PRODH, PSD4, PSTPIP1, PTGDR2, PTPN7, PTPRZ1, PWP2, QRFP, RAMP3, RASGEF1A, RASGEF1C, RASL10B, RASL11B, RBP7, RBPMS2, RCOR2, REM1, RET, RGMA, RGS7BP, RHOU, RND2, RNF150, S100B, SALL1, SAMD11, SAMD12, SCRG1, SETBP1, SLC17A7, SLC1A3, SLC22A15, SLC35F1, SLC38A3, SMIM10L2B, SMIM5, SOX10, SOX8, SPAG8, SPEF2, SPINK5, ST6GALNAC1, STKLD1, STOX2, SYCP2, SYK, SYT7, SYTL1, TAFA5, TBC1D10C, TENM4, TET1, TEX22, TLN2, TMEM255A, TMEM92, TMPRSS5, TOGARAM2, TPPP, TRIL, TRIM17, TSHZ2, TUB, UGT8, WNK3, WNT11, WNT4, ZNF488, ZNF536, ZNF660, ZNF662, ZNF853

Column: 41598_2017_17475_MOESM7_ESM.xlsx-gProfiler-T
Caption: Dataset 6
Genes (227): ABCB4, ABO, ABTB2, ACSS3, ADAMTS8, ADAMTSL2, ADCY1, ADCY5, ADGRL3, ALDH1A1, ALDH5A1, AMPH, APLNR, AQP7, ARAP2, ARHGAP20, ARHGEF16, ARHGEF4, AS3MT, ASB14, B4GALNT3, BIRC7, BIVM-ERCC5, BMP8B, C2, C5AR2, CACNA1D, CACNB4, CCDC141, CCDC180, CCDC184, CCSER1, CDH19, CELSR2, CGN, CHAD, CHRNE, CLEC7A, CNTN1, CNTN3, COL10A1, CPEB1, CPS1, CXCR6, CYP2J2, CYP46A1, CYP7B1, DHH, DNAH7, DOK6, DSC2, EFCAB6, EGR3, EPHB3, ERBB3, FAM47E, FAM81A, FCGR3A, FGFBP2, FGFBP3, FGR, FLRT1, FNDC1, FOXD3, GALNT17, GAREM1, GFRA1, GJC3, GLB1L2, GNAZ, GPR132, GPR17, GRIA3, GRM2, H4C3, HIF3A, HLA-DOA, HLA-DQB1, HR, IGSF9B, IKZF2, IL10RA, INHBB, ISLR, ITGB7, ITIH3, ITIH5, JAKMIP2, KANK4, KANTR, KCNE3, KCNJ11, KCNK7, KCNQ3, KLHDC8A, KRT14, KRT16, L1TD1, LDHD, LGI1, LGI2, LRFN5, LRG1, LRRC19, LRRC46, LRRIQ1, MAPT, MASP1, MCOLN3, MED12L, MEGF10, MFAP4, MLIP, MT1M, MXRA5, MYCN, MYH14, MYO7A, MYOT, NANOS1, NBPF20, NCALD, NDP, NDRG2, NEO1, NHS, NKAIN4, NKX6-2, NLGN4X, NME9, NMNAT3, NPIPA2, NPTX2, NRG2, NTRK2, OTUD7A, P2RY1, PABPC4L, PBX4, PCDHGC4, PCDHGC5, PDE1B, PDE3B, PDE9A, PDIA2, PDZD4, PIP5K1B, PITPNM3, PLCB2, PLCH2, PLXNC1, PMP2, POU3F2, PRDM16, PRKAA2, PRODH, PSD4, PSTPIP1, PTGDR2, PTPN7, PTPRZ1, PWP2, QRFP, RAMP3, RASGEF1A, RASGEF1C, RASL10B, RASL11B, RBP7, RBPMS2, RCOR2, REM1, RET, RGMA, RGS7BP, RHOU, RND2, RNF150, S100B, SALL1, SAMD11, SAMD12, SCRG1, SETBP1, SLC17A7, SLC1A3, SLC22A15, SLC35F1, SLC38A3, SMIM10L2B, SMIM5, SOX10, SOX8, SPAG8, SPEF2, SPINK5, ST6GALNAC1, STKLD1, STOX2, SYCP2, SYK, SYT7, SYTL1, TAFA5, TBC1D10C, TENM4, TET1, TEX22, TLN2, TMEM255A, TMEM92, TMPRSS5, TOGARAM2, TPPP, TRIL, TRIM17, TSHZ2, TUB, UGT8, WNK3, WNT11, WNT4, ZNF488, ZNF536, ZNF660, ZNF662, ZNF853

Column: 41598_2017_17475_MOESM9_ESM.xlsx-Sheet1-Mapped_ID
Caption: Dataset 8
Genes (133): CASK, CCDC102A, CCDC102B, CCDC171, CDH11, CDH13, CDH15, CDH2, CDH24, CDH5, CDH6, CDHR3, CDK5RAP2, CELSR1, CELSR3, CGNL1, CLDN1, CLDN11, CLDN12, CLDN15, CLDN4, CLDN5, CTNNA1, CTNNAL1, CTNNB1, CTNNBIP1, CTNNBL1, CTNND1, DCHS1, DSG2, ELL, ELL2, ESAM, F11R, FBLIM1, GJA1, GJA4, GJA5, GJC1, GJC2, JAM2, JAM3, JUP, KIRREL1, LIN7A, LIN7C, LPP, MAGI1, MAGI2, MAGI3, MARVELD1, MARVELD2, MPDZ, MPP1, MPP2, MPP3, MYH10, MYH11, MYH15, MYH3, MYH9, MYO10, MYO15B, MYO18A, MYO19, MYO1B, MYO1C, MYO1D, MYO1E, MYO1F, MYO5A, MYO5B, MYO5C, MYO6, MYO7B, MYO9A, MYO9B, NECTIN1, NECTIN2, NECTIN3, OCEL1, OCLN, PALS1, PALS2, PARD6A, PARD6G, PCDH1, PCDH10, PCDH12, PCDH17, PCDH18, PCDH19, PCDH9, PCDHA10, PCDHB10, PCDHB12, PCDHB13, PCDHB14, PCDHB15, PCDHB16, PCDHB2, PCDHB3, PCDHB4, PCDHB7, PCDHGA1, PCDHGA10, PCDHGA11, PCDHGA12, PCDHGA2, PCDHGA3, PCDHGA4, PCDHGA5, PCDHGA6, PCDHGA7, PCDHGA9, PCDHGB2, PCDHGB3, PCDHGB5, PCDHGB6, PCDHGB7, PCDHGC3, PDE4DIP, PDZD11, SAV1, SCLT1, TJP1, TJP2, TMF1, TRIP6, VEZT, VSIG10, VSIG10L, ZYX
